Paper: PMC11417211
Source: Rummagene, which extracts columns of genes from supplementary tables. Genes are given as human symbols even where the study used another organism, and not in the table's order.

Column: mmc2.xlsx-uniq_peptide_2-Unnamed_7
Genes (16): F5 APOA4 C9 CFB F2 C1QA GC CFH ITIH4 C1R C5 SERPINC1 SLC4A1 C4A C3 TF
